Paper: PMC7131892 (part 109 of 222)
Gene lists read by software from the paper's tables and supplementary files (Rummagene). Names were converted to human gene symbols, whatever the organism studied; row order is not kept.

Column: NIHMS1554664-supplement-Sup_DataSet_4.xlsx-GO_SCZ_AB-Unnamed_33
Genes (173): ABHD17B, ACADL, ACTB, ACTN1, ADD2, ADSL, AGBL5, AKR1C3, ALDH3A2, AQP4, ARHGEF2, ARSA, ASIC2, ASPH, BPNT2, BST2, CALM1, CAMSAP1, CASP14, CBLC, CDC42, CDC45, CDCA8, CDH24, CHIT1, CLASP1, CSF3, CSPG5, DCTN3, DDX50, DLG4, DNAH10, DNAJA1, DNAJA3, DPM2, DRD2, EDAR, EIF3E, EPGN, ERRFI1, EXOC2, FBXO11, FEZF1, FGFR3, FNDC3A, FOXN4, FOXO3, GDI2, GHRH, GPHRA, GRIA1, GSTM3, HAUS4, HDAC1, HES1, HOXA5, HSP90AB1, HSPA2, HSPA9, HSPD1, HYAL1, IKBKB, IL5RA, INPP5K, INSIG2, ITGA8, ITPR2, ITSN1, JCHAIN, KCNK2, KDF1, KMT2A, LRP12, LRP2, LRP6, LYNX1, MAP1LC3A, MAPK3, MAPK7, MAS1, MDK, METTL3, MKNK1, MSH6, MSL2, MTMR3, MYCN, MYH15, MYLK, MYO15A, MYOM1, NALCN, NBR1, NFIB, NFKB1, NLGN1, NLRC4, NPHP3, NPPA, NRXN2, OSM, PAFAH1B3, PAPOLA, PARK7, PCDHA7, PDLIM4, PDPR, PHB1, PHETA1, PIK3CA, PKD2L1, PLEK, PMM1, PNLDC1, PRKAR1A, PSMA2, PTGDR2, PTPN11, PTPN6, PTPRN, PYCR1, RAB17, RAB27A, RAPGEF1, RELA, RGS11, ROPN1B, RPGRIP1L, RPS17, SDCBP2, SDHB, SEC23IP, SEC24A, SELENOK, SETD1A, SF3B6, SKIL, SLC18A2, SLC26A2, SLC30A3, SLC39A5, SLC4A3, SLC66A1, SLC9D1, SMARCB1, SMPD3, SNAP91, SNX8, SP100, SRA1, SS18, STK11, STRC, STRN, SYNJ2, SYT1, TACR3, TAF10, TGFB1, TK1, TMEM120B, TNKS, TP53, TRPV1, TRPV4, TSPAN2, USP28, USP48, VAMP1, VDR, WNT5A, ZBTB7B, ZNF451

Column: NIHMS1554664-supplement-Sup_DataSet_4.xlsx-GO_SCZ_AB-Unnamed_34
Genes (166): ACP4, ACTR1B, ACVR2B, ADCY2, ADCY5, AKR1B10, AKR1D1, AMPH, AP1M1, APC2, APH1A, APOA5, ARHGAP28, ARIH2, ASIC2, ATP2B1, ATP2B2, BRD4, C1QBP, CACNA1C, CACNG5, CAMK2A, CAPZB, CCT6A, CDC6, CDH11, CDK12, CDKN1A, CDKN1B, CLC, CLIP1, CNTF, CNTN2, CORO1A, CRP, CRY2, CTH, CTNS, DAB2IP, DHCR24, DHFR, DHX40, DLD, DMPK, DNAL4, DRD2, EDEM1, EIF4G1, ELAVL1, EPHA2, EPHA4, EPHB2, ERCC8, ESR1, FCGRT, FGF10, FGF14, FOXC1, FSCN1, GALNT16, GALNT3, GBF1, GDNF, GHRHR, GLTP, GSK3B, HIC1, HIF1A, HNRNPC, HSD17B7, IHO1, INPP5K, ITGAM, ITGB5, ITK, JAK2, KAT2B, KCNIP3, KCNJ13, KIF13A, KIF21B, LEPR, LRRK2, LYPD6, MAPDA, MAPK1, MED1, MSH6, MTMR3, MYH3, MYO10, MYO3A, MYOD1, NAA16, NEMP2, NLRP1, NOCT, NPR3, NRBP1, NRXN1, NUP93, OCA2, OPRD1, PDCD6IP, PDE2A, PFDN1, PIK3C2B, PLA2G15, PLEKHA1, POU4F3, PPARG, PPM1A, PPP1CC, PSMD3, PTPRC, RAB11FIP2, RABGGTB, RAP2A, RARRES2, RASA4B, RASGRF1, RBPJ, RCVRN, RDX, RELN, RERE, ROGDI, RPGRIP1L, RRP8, SCN2A, SDC1, SDF2L1, SEC16A, SETD1B, SF3B1, SFRP1, SGIP1, SHANK3, SHFL, SLC25A4, SLC35B2, SLC39A6, SLC8A2, SLC9A2, SLK, SMAD6, SNAP47, SOX9, SRC, SRCAP, SREBF1, STAG1, SULT2A1, SUMO1, TFAP2A, TFRC, TP53BP1, TREM1, VIL1, WNT5A, XBP1, XPA, ZBTB16, ZC3H12A, ZC3HAV1, ZW10

Column: NIHMS1554664-supplement-Sup_DataSet_4.xlsx-GO_SCZ_AB-Unnamed_35
Genes (163): ABITRAM, ABLIM1, ACADM, ACADS, ACADVL, ACOT7, ACOX1, ACVR1, ADCY2, ADCY6, ADCYAP1R1, ADGRL3, ADH4, ADI1, AQP1, ARC, ASCL1, ASIC3, ASPM, ATP6V0B, ATP6V1H, B4GALT2, BACH2, BBS7, BMP4, BMPR1B, CACNG4, CAMK2B, CAMSAP2, CAPZA1, CBL, CCT4, CCT8, CDC25B, CDC7, CENPF, CEP350, CEP55, CHD5, CHI3L1, CNGA3, CNN3, COG4, CORO1A, CREB1, CTSZ, DLG1, DLG4, DNAJB9, DNM2, EFNA3, EGFR, EHD1, FA2H, FASLG, FCGR2B, FGFR1, GATA3, GATAD2A, GATAD2B, GBF1, GCDH, GLI3, GLUD1, GMIP, GNB2, GOSR2, GPHRA, GPR12, GPS2, GRAP2, HCRTR1, HIF1A, HOXA9, HRH2, HYAL2, IFT56, IFT57, IL7R, ITGAE, KANSL3, KAT5, KAT6A, KIF17, KIF23, KIF3B, KL, KLF16, KMO, LAMTOR2, LDB1, LRRC59, MAN2C1, MAP2K2, MEGF8, MINDY4, MMAB, MMP3, MRPS18A, MYF6, MYO15A, MYO1B, MYO1E, NCALD, NCAN, NEDD4L, NEUROD2, NHERF1, NOP58, NRP1, OASL, PAH, PAN3, PARK7, PCBD2, PDE4D, PDE6G, PICALM, PIK3R2, PIN1, PNMT, POFUT1, PPIA, PPM1F, PRDX6, PRKCZ, PRODH2, PRPF3, PSMD11, PSME1, RAB18, RAB3B, RACGAP1, RCVRN, RECQL5, RELN, RGS14, RP1, RRAS, RTRAF, SDK1, SIRT2, SLC26A2, SMYD2, SPTBN1, SRPK1, ST8SIA2, STK17B, SUMO1, TCF3, TERB1, THRB, TLR2, TOM1L2, TRPM1, UNC119, VTI1A, WASL, WIPF3, WNT11, WWC1, ZBTB14, ZNRF3

Column: NIHMS1554664-supplement-Sup_DataSet_4.xlsx-GO_SCZ_AB-Unnamed_36
Genes (158): A4GNT, ACADM, ACVR2B, ACVRL1, AKAP6, AKIRIN2, AKR1C4, ANKRD26, AP3B1, AP3M2, AREG, ASAH1, ASH2L, ATP6V0B, ATP8B4, B4GALT6, BBS2, BCL6, BMP8B, CALCA, CAPZA1, CASP2, CDC34, CDX1, CEP55, CHRM3, CHRNA3, CHRNB4, CIT, CLSPN, CNOT8, CNTRL, COBL, CP, CTDP1, CTSD, CYP2W1, CYP4F2, DAGLA, DAPK1, DCAF4, DCLK1, DDX5, DLG1, DLG4, DLX1, DNAH3, DNAJB1, DNM1, EIF2B4, EPB41L3, EPHA5, ESAM, FKBP8, FOXO3, FSCN3, FZD3, GATA3, GNB1, GPM6A, GRAP2, GRPEL2, GSK3B, HNF4A, HNRNPH3, HPCAL4, HPS4, HTR1A, IFNB1, INA, ITPKA, JKAMP, KDM5A, KLB, LRRK2, MAFK, MAPK15, MAPK8IP1, METTL21A, MGST3, MPV17L, MYBBP1A, MYF5, MYH9, MYO1D, NAA20, NAB1, NCOA1, NF2, NKX2-2, NRXN1, NSF, NSFL1C, OGDH, OPN4, PARK7, PCBP2, PDCL3, PDGFB, PDPK1, PHF13, PICALM, PJA2, PPIH, PPP1R16B, PRKCZ, PSTPIP1, PTPN6, PTPRC, PTPRJ, RAB35, RANBP1, RAP1B, RNASEL, RP1, RPA2, SCD, SH3PXD2A, SIN3A, SKOR2, SLA2, SLC12A5, SLC13A4, SLC39A4, SLC8A2, SLC9C2, SNCG, SPACA3, SPAG5, SPOCK2, SRA1, SRD5A3, SRR, ST8SIA5, STON1-GTF2A1L, STX5, SUMF1, SYT5, TACR1, TBC1D2, TGFB2, TGFBR3, TMED2, TNRC6C, TP53BP2, TREH, TRIP6, TUBGCP4, TULP1, UNC119, UPP1, VASP, VPS33A, WASL, WFS1, WNT2B, YIPF1, YWHAE

Column: NIHMS1554664-supplement-Sup_DataSet_4.xlsx-GO_SCZ_AB-Unnamed_37
Genes (155): ABAT, ACTG1, ACVR1, APOA1, ARC, ARHGAP28, ASTN1, ATF2, ATP2B2, ATP5F1D, ATXN1, B4GALT6, CACNG4, CALCA, CAMK1, CAMSAP2, CAMSAP3, CCT2, CDCA5, CNOT1, COQ6, CREB3L4, CRYZL1, CSF2RB, CTNND1, CTSC, CTTNBP2, CYB5R3, CYP4F12, DAAM1, DAB2IP, DCTN6, DELE1, DHH, DHX15, DNAH7, DNMT3A, DYNLL1, EHD1, EML2, FASLG, FGF5, FIG4, GALNTL5, GAREM1, GLB1L2, GNAI1, GOPC, HADHA, HEY2, HIP1R, HSPE1, HTR1B, HYAL2, IFNA21, IFT56, IKBKB, IL16, IL20RB, ITGA6, ITPKB, IVD, KAT2B, KCNIP2, KCNQ2, KDM6B, KIF2B, KIRREL3, KMT2A, KNTC1, LIMK1, LRP4, LRRK2, LZTS2, MAP3K13, MAPK6, MAPK9, MCM5, MEPCE, MNT, MSL2, MSX2, MYL2, NDUFAF5, NEURL1, NPC2, NR1D1, NRP1, NUMBL, P2RX5, PDSS1, PINK1, PITPNM1, POLR2E, PRKD2, PSD, PSEN1, PSMD5, PSMD9, PTGS2, PTPN12, RAB14, RAB29, RAB2A, RASA1, RBBP5, RELA, RNF4, SCN5A, SEC16B, SENP1, SEPTIN12, SGK1, SHANK3, SLC22A1, SLC33A1, SLC39A12, SLC9B1, SMO, SNAPIN, SNRPD2, SNRPD3, SNX25, SOX5, SSH1, SSTR1, STARD9, STBD1, STIM2, STX3, STX4, SULT1E1, TCF12, TCL1A, TEK, TEX14, TIMM10, TMEM88, TRIM54, TSG101, UBN1, UCKL1, UGCG, UGGT2, ULK2, USP42, VAMP8, VEGFA, VIL1, WASL, WHRN, ZC3H12A, ZFYVE28, ZNF385B, ZNF536

Column: NIHMS1554664-supplement-Sup_DataSet_4.xlsx-GO_SCZ_AB-Unnamed_38
Genes (153): AADAT, ACVR2A, AFG3L2, AKR1C3, AMOTL2, ANKMY2, APPL2, AREG, ARL2, ARL3, ATAD2B, BDNF, BIN1, BLMH, CACNA1D, CACNA2D1, CAD, CALM3, CDH22, CEP131, CHRND, CIT, CLEC4G, CLN5, CLU, CNOT4, CNTN2, CRY2, CSNK2A2, CYP4A11, DDX25, DIS3L, DLST, DMPK, DOCK4, EGR1, EPHA1, ERBB2, ESRRB, FGF2, FMOD, FOLR1, FOXP2, FSCN3, GATAD2B, GBGT1, GLRB, GMIP, GRIN2A, GSTO1, HCK, HDAC4, HERPUD1, HEXB, HIPK2, HMGA2, HSP90B1, HSPD1, IFT172, INVS, IPPK, IRF4, ITGA8, KCNA2, KDM3B, KIF18A, KIF26B, KLC1, KLC3, KMT2A, LMAN1, LMCD1, LPCAT2, LRCH4, LRMDA, LYZL2, MAP3K7, MAPK1, MAX, METAP2, MGLL, MINK1, MKKS, MTSS2, MUC1, MYO3A, NEURL1, NF1, NFE2L2, NSD3, PATE4, PDCD10, PDE4D, PITPNM1, PLEKHA2, PLEKHJ1, PLK4, PML, PNP, PODXL, POLE2, POPDC1, PPARG, PPP2R1A, PPP2R3C, PSMD8, PTK2B, PTPRC, RAB38, RAN, RANBP1, RAPGEF1, RARA, RARS1, RPL3, RSAD1, RUVBL1, RXYLT1, SEMA3A, SEPTIN7, SF3A1, SGK1, SLA2, SLAIN2, SLC26A5, SLC9A1, SLC9B2, SNCA, SNRPB, SNX15, SPOCK1, SPRY1, SPRY2, SREBF2, SRI, STAMBP, STK11, STRADB, STX17, STX18, TECR, TF, TGFB1, TJP1, TNNC2, TRPC4, UBE3A, VAMP8, VRK1, WNT5A, YBX3, ZBTB16, ZC3H12A

Column: NIHMS1554664-supplement-Sup_DataSet_4.xlsx-GO_SCZ_AB-Unnamed_39
Genes (148): ACADS, ACTR3C, ACVR2A, AKAP9, AKR1B1, AKT1, ALG5, ANAPC4, APP, BECN1, BMAL1, CACNB2, CCND1, CDC42, CDH8, CECR2, CHRNA2, CIT, CLTA, CRB3, CRLS1, DBN1, DDX6, DMAP1, DNAI1, DNAJB5, DRD2, EEA1, EEF1AKMT1, EGR1, EIF2AK1, EIF2AK4, EPHB1, ERBB2, ERLIN2, EXOSC10, EYA2, FGF12, FKBP1B, FMN1, FOXO1, FSCN1, GALC, GINS1, GLI3, GOT1, GSK3B, HACD3, HDAC1, HES1, HMCN1, HMGA2, HTR2B, IFNA2, ITGA6, ITGB8, JOSD1, KANSL1, KCNA1, KCNJ11, KIF15, KIF20B, KRAS, LAT2, LHPP, LRRC51, LRRC8C, MACF1, MAN1A1, MAP2, MAPK6, MAPK8, MAT1A, MDM2, METAP2, MYLK3, MYO1B, MYO1G, MYOM1, NAGPA, NCKAP1, NFKB2, NLGN1, NLRC5, NPPB, NRIP1, NRXN2, NUBP2, NUMB, ODAD1, OR56A1, PDHX, PIH1D1, PIK3C2G, PLCG1, PLEKHB2, PMS2, POLDIP3, PPIB, PPP3CC, PRKACB, PRPSAP2, PSEN1, PSMC6, PTGR2, PTK6, RAB35, RAB7A, RAP1A, RFFL, RNF6, RYR1, S100A1, SDC4, SEPTIN4, SETD7, SGTA, SH3RF1, SHANK3, SKAP1, SLC18A2, SLC25A1, SLC4A2, SMARCC2, SNRPB2, SNRPD3, SOCS5, SOX18, SPACA7, SPCS1, SRF, ST8SIA6, STEAP2, STK4, STX16, TBC1D10A, TCF3, TGFB1I1, TJP2, TMEM175, TNFAIP3, TRPM7, TRPV4, USP46, VAMP5, WNT2, WNT5B, XRCC3

Column: NIHMS1554664-supplement-Sup_DataSet_4.xlsx-GO_SCZ_AB-Unnamed_40
Genes (147): ABLIM1, ACAT1, ACTR10, APC, ARL6IP4, ATP7B, AVP, B4GALT4, BAG2, BAHD1, BCL2L11, BCL7B, BHLHE40, C1QL1, CACNG8, CALD1, CALR, CDC42, CDC7, CHRNA1, CHRNB2, CLN6, CLOCK, CR1, CUL1, CYLD, DAW1, DDX20, DDX25, DDX55, DLG1, DNAH11, DNAJA3, DNAJA4, DNM2, DUS3L, DUSP11, EDN1, EGFR, EPC1, EPX, ERBB2, ERGIC1, ESS2, EXOC4, F11, FGF7, GABRP, GGPS1, GNB1, GNE, GNG12, GRID2, HCK, HIP1R, HSCB, HSP90AA1, HVCN1, IFITM3, IGLL1, INTS6, ISG20, KCNA1, KCNIP2, KCNJ13, KDR, KIF21A, KIF27, KLC1, KLF10, LAMTOR5, LMF1, LRRC8D, LSM8, MACF1, MALL, MAP4K4, MAPK15, MCOLN3, MTMR4, MTRR, MVK, MYOCD, NAA38, NECTIN1, NGDN, NLK, NOS1, NRG1, OAS2, OMD, OSTM1, PBX3, PCDH1, PDPK1, PFDN5, PHF19, PIGF, PIK3C3, PKD2L1, PLS1, PPP3CB, PRKN, PSMC1, PSMD14, PTK2B, PTPN2, PTPRZ1, PYGL, RAB29, RERG, RHOB, RPAIN, RPL24, RUNX2, SFPQ, SLC39A3, SLC3A2, SLC9C2, SMARCE1, SNX3, SPHK2, SPTLC1, ST3GAL3, ST8SIA1, STAT1, STAT3, SUV39H2, SYTL2, TAB1, TBC1D2, TGFB1, THOC5, THRB, TIAM1, TM7SF2, TRIM71, TRIOBP, TRPV4, TSNARE1, TSPAN1, TULP1, UFSP2, VAC14, VEGFA, WASL, ZNF385D

Column: NIHMS1554664-supplement-Sup_DataSet_4.xlsx-GO_SCZ_AB-Unnamed_41
Genes (144): ACACB, ACOT13, AKAP9, ARL3, ATAD2B, AURKA, BCL2, BET1L, BMP2, BRINP1, CADM3, CANX, CAPRIN2, CARNMT1, CENPC, CERS4, CHD4, CHMP6, CHPF, CHRNA3, CLIP2, CNIH3, COL7A1, CORO1A, CREB3L1, CREBL2, CSNK2A1, CTSC, CTTNBP2NL, DCP2, DDX27, DDX6, DISC1, DLX2, DNAH1, DNAJA3, DNAJB13, DNM1, EIF2B5, EP400, FGF21, FGF9, GAS2L3, GDI2, GHSR, GJA1, GLI3, GNAQ, GSTP1, GSTZ1, GUCA1B, HSPD1, HTRA2, IDUA, IFNA5, IFT27, ISCU, ITCH, ITPR2, KCNJ3, KDM5A, KHDRBS3, KIF7, KLHL20, LCP1, LEF1, MAPK1, MEF2C, MKKS, MYO7A, MYOG, N4BP2L2, NBN, NCAPD3, NCK1, NCOR1, NDC80, NEU3, NFKB1, NGFR, NPY, NQO2, NR5A2, NRP1, NUS1, OR5T1, P2RX7, PACSIN2, PCTP, PDGFRB, PDZK1, PIK3C2B, PIK3R1, POU1F1, PPOX, PPP1CC, PPP1R1B, PPT1, PRKCI, PRXL2A, PSMC6, QDPR, RANGAP1, ROCK2, RPS6KA2, RPTOR, SAR1A, SCN11A, SERINC1, SGIP1, SGSM3, SLC26A5, SLC26A9, SLC39A1, SLC6A4, SLC9A1, SNRPN, SNU13, SNX17, SORBS1, SPTBN1, ST3GAL2, STX12, SUFU, SULT1A1, SUMO1, TAF12, TBC1D14, TCF3, THAP1, THEMIS2, TIMELESS, TOB1, TRPV5, TSC2, TTPA, TUSC3, USP36, VDR, VPS4A, YWHAE, ZFP36L2, ZNF148, ZNF385A

Column: NIHMS1554664-supplement-Sup_DataSet_4.xlsx-GO_SCZ_AB-Unnamed_42
Genes (141): ABAT, ABCC10, ACRBP, ACTR10, ADGRB1, ALDH1A2, ALDH5A1, ANK2, APC2, ASCC3, ATM, ATP11B, ATP1A4, ATP2A2, BEND6, CARM1, CASP9, CCDC88A, CD244, CD34, CD46, CEACAM1, CIAO3, CLU, COPA, CRHBP, CTTN, CUX2, DCAF1, DCHS1, DLG4, DLX1, DNAJA3, DYNC1LI2, ECPAS, EEF1A1, ENSA, EZR, FDPS, FLT1, FOXP1, GBF1, GCNT7, GFER, GLB1L, GNB3, GORASP1, GRB2, GRIK5, GRM6, GSK3B, HCRTR2, HIF1A, HMGCR, HSP90AB1, HYOU1, IDE, IFNA16, ITPR2, KALRN, KATNB1, KCNN2, KCNS1, KEAP1, KIT, KLHL2, KMT2A, LFNG, LLGL1, MAP2, MAPK10, MAPKAPK5, MCM4, MCRS1, MSX1, MYH9, MYLK2, MYO1G, MYO5B, MYO5C, NAA60, NAT10, NAT14, NCAN, NFE2L1, NGF, PARK7, PDE12, PHOX2A, PKN2, PKNOX2, PPIA, PPM1A, PPP6R3, PRDM16, PRKACA, PRPF40A, PSD2, RANBP1, RANGAP1, RAPGEF1, RCOR1, RFTN1, RNF40, RPA1, SDCBP, SDHC, SEC24B, SEPTIN12, SHANK1, SIX4, SLC12A4, SLC1A3, SLC26A11, SLC6A3, SLC9C1, SMAD4, SPEN, STX7, SULT1A2, TEP1, THOC5, TRAP1, TRIB2, TRIM46, TRPV6, TSG101, TTBK2, TTC28, TUBD1, TULP1, TWSG1, UCHL5, USP13, USP4, VAMP2, VAMP8, VEGFA, WDR82, YWHAE, ZBTB7B

Column: NIHMS1554664-supplement-Sup_DataSet_4.xlsx-GO_SCZ_AB-Unnamed_43
Genes (141): ABHD14B, ACO1, ACTL6B, AP2M1, APH1A, ARF1, ARPC3, B9D1, BAG4, BAX, BMAL1, BNIP3, C1GALT1, CADM1, CAMSAP1, CAPZA1, CBX5, CCDC47, CCT4, CDH16, CDK13, CDK5, CERT1, CHRNA3, CHRNB3, CNOT7, CORO1A, CREB1, CREB3L1, CRH, CRISP1, CSK, CTSL, DCTN3, DNAJB1, DTX1, DUSP16, EPS15, ERBB3, ERMN, EXOSC4, F3, FAT1, FGF18, FGF8, FHL2, G3BP2, GDF1, GFI1, GHRHR, GPHRA, GRK7, GUCA1B, HDGF, HMCN2, HMGA2, HNRNPD, HNRNPK, HPGDS, HTR2A, IFNAR2, IGSF9B, IL12RB1, IRAK3, KAT6A, KCNC2, KCNG2, KCNS1, KIF20A, KIF2B, KIF5C, LBR, LGALS3, LIPE, LSM7, MAPK3, MGAT3, MICAL2, MYH9, MYLK4, MYSM1, NOS3, OR56A4, OSGEP, OTOGL, PABPN1, PARD3, PCDHB2, PDGFRA, PDPK1, PEX6, PFKFB2, PGAP3, PIK3R1, PLCZ1, PLEKHB2, POR, PPARD, PPP3CC, PPT1, PRDM16, PRDX5, PREB, PRKACA, PSMC1, PYCARD, RAB14, RAD50, RCHY1, RIN3, RNASEH2A, RNF4, SACS, SIPA1L3, SLC25A10, SLC26A8, SLC26A9, SLC29A1, SLC30A1, SNAP25, SOCS4, SORBS1, SPEG, SULF1, SYNJ2, TAF1L, TBC1D10A, TCF7L2, THAP11, TMED5, TMEM165, TRAF5, TRIP11, TRMT10B, TRPV4, USP6, VMP1, WDR48, WDR5, ZMAT5, ZRANB3

Column: NIHMS1554664-supplement-Sup_DataSet_4.xlsx-GO_SCZ_AB-Unnamed_44
Genes (138): A4GALT, AACS, ABI1, ACTR1A, ADAR, ARHGEF2, ARPC3, ARPC5, AXIN1, BAG4, BCAN, BECN1, BLOC1S6, CCNE1, CCNL2, CCT7, CD36, CD46, CDK5, CDK9, CHMP2A, CHMP5, CHRNA6, CKB, CLCN3, CNOT7, COBL, CRK, CRTC2, DDX59, DHODH, DNAH1, DNM2, DRD1, EGFR, EIF2AK1, EN1, EPHB2, ERC1, ESRRB, FGF17, GCA, GCK, GLB1L3, GNAT1, GOT1, GPS2, GRIK4, GRM6, GSTM4, GSX2, HGS, HIPK2, IFT20, ITGB1, ITK, IVD, JAG1, JAK2, KCNC1, KCNIP2, KCNN2, KIF13A, KIF5B, KLF10, KYNU, LRP4, LSM4, MAPK14, MAPK8IP3, MARK2, MCM7, MEF2C, METTL3, MICAL1, MTA2, NCKAP1L, NCOA3, NEU3, NFKB2, NFKBIA, NFYC, NRP1, P2RX7, PARD3, PARD6A, PARP1, PCDHB1, PCDHB3, PCK1, PDGFRL, PGGT1B, PHF5A, PIK3R2, PITX3, PLOD3, PML, PMVK, PRKN, PRLR, PSMB5, PTPN6, PTPRJ, RAB10, RANGAP1, RHOB, RNF11, RNF8, SBF1, SDC1, SERPINE2, SETDB2, SGK1, SHISA6, SLC25A20, SLC35F3, SLC9C1, SNCA, SOD1, SORL1, SOX9, SPCS2, SPHK2, SRD5A1, SREBF1, ST8SIA4, STAT3, TAF1L, TBC1D20, TBC1D22B, TENM4, TGM1, TRPM4, TRPM7, TTBK1, WNK4, XRCC3, ZSCAN21

Column: NIHMS1554664-supplement-Sup_DataSet_4.xlsx-GO_SCZ_AB-Unnamed_45
Genes (135): ACER1, ACP2, ACTR1B, ACTR3, AKAP9, AMHR2, ARAP3, ARHGAP1, ARL3, B4GALNT3, BBS5, BCR, BMP2, BTBD1, CAMSAP1, CCR6, CDK5R2, CFC1, CHRM5, CLIP1, CRAT, CRHR1, CRK, CYLD, DAB2IP, DDX54, DST, DYNC1LI2, ENGASE, EPB41L3, ERGIC3, ESRRA, FBXO45, FGF9, FKTN, FMO5, FOXO1, GALNT8, GNMT, GPC1, GRID2, GRIN2A, GRK7, HMGCL, HOXB5, HTR7, ICAM1, IKBKB, JADE1, JAK1, JPH2, KIF21B, KRAS, KSR1, LRP1, LRP5, MACF1, MAP3K13, MAPK1, MARS1, MFHAS1, MYH9, MYO1H, MYO3A, NIN, NLGN1, NME3, NPRL3, NRG1, OPRL1, OPTN, P2RX6, PARD3, PBRM1, PCDHB5, PCK1, PDC, PDPN, PDSS2, PHACTR1, PIBF1, PIK3CG, POGLUT1, PPP2CA, PRDX6, PRMT5, PSEN1, PTPRM, PURB, RAB11FIP2, RAB21, RAB34, RAD23B, RAE1, RALB, RDX, REPS1, RGS2, RHOC, RIPK2, RNGTT, SGSM3, SLC22A12, SLC26A6, SLC39A14, SLC6A11, SLC6A4, SLC9A4, SLC9A5, SMARCA5, SNRPA1, SNX10, SNX3, SPI1, STAT6, STK10, SYNJ1, TBC1D1, TDG, TESPA1, TM7SF2, TOR1B, TRAP1, TRIM24, TRMT61A, TWNK, USP34, WASL, WDPCP, WNT11, WNT5A, YY1, ZFHX3, ZGPAT, ZMAT4

Column: NIHMS1554664-supplement-Sup_DataSet_4.xlsx-GO_SCZ_AB-Unnamed_46
Genes (137): ABI1, ABI2, ACAD8, ACER1, ACOT2, ADD1, ADGRB3, ALPK1, ANKRD1, ARFGEF2, ARPP19, ARRB2, ASIC3, ATP5IF1, ATXN3, B3GAT1, BCL2, BCL2L11, CAPS2, CBLIF, CDC25A, CDK5R1, CEP55, CERT1, CHD1L, CNIH4, CNOT12, COBL, COLGALT1, COPB1, CSF2RB, CTSA, CTSV, DCST1, DDX39A, DIAPH1, DLG5, DLGAP5, DNAH12, DNAJA3, DRD2, DSCAML1, DYRK1B, FGFR4, FNTA, FSCN3, GLI1, GNAT1, GSDMD, GSK3B, HES1, HOMER1, HSP90AA1, HTRA2, IDE, IFT172, IFT20, IHH, IKBKB, IL1B, IPPK, IQCB1, ITGA6, JAK2, JAZF1, KIF17, KIF21B, KMT2D, KPNA3, MAPK1, MAVS, MMACHC, NFYB, NME4, NPY2R, NSF, NUP62, OPTN, P2RY1, PACRG, PACSIN2, PARD3, PCDHB6, PHACTR1, PIAS2, PLCD3, PPIP5K1, PPP3CB, PRKCD, PRPF4, PSEN1, PSMA6, PTK2B, PXDN, RAB5A, RANGAP1, RB1, RBPJ, RC3H1, RGS4, RNF168, RPE65, RPGRIP1L, SH3GLB1, SIDT2, SKI, SLC27A5, SLC30A10, SLC9A4, SMC3, SMTN, SNW1, SNX19, SOS1, ST6GAL2, STAT5B, STATH, TAF3, TGFBR2, THAP11, TIRAP, TJP2, TMED2, TOR1A, TP53, TP53BP1, TRPC4, UCHL5, UMPS, USP15, USP22, VMA22, VRK1, WASF1, WDR91, YBX1, ZW10

Column: NIHMS1554664-supplement-Sup_DataSet_4.xlsx-GO_SCZ_AB-Unnamed_47
Genes (137): ABCE1, ABHD12, ACSBG1, ACTR3C, ADD2, AKR1C2, AP3D1, APPL1, BAIAP2, BBS7, BLK, BRD7, C3, CD34, CDH4, CHEK1, CKAP2, CSGALNACT1, CSNK1D, CTSD, CTSL, DAB2IP, DBN1, DCTN3, DDX27, DERL1, DHX30, DLST, DMPK, DNAH7, DRD3, DYNC1LI1, ELOVL4, ENY2, EPCAM, ERBB2, ERBB4, FBXW7, FGF19, FOXO1, FZD3, GALNT15, GATA4, GGA3, GLI1, GOLGA4, GRIA4, GRPEL2, GSTM4, GSTP1, HDAC4, HEXD, HMGA2, HOXB2, HOXD3, HPS3, HPS4, HSP90AA1, HVCN1, ICAM1, ID2, IDUA, IGSF9B, IQCE, ITGA1, ITGAV, ITPR2, KCNH3, KIF17, KIF20B, KRT8, MAP3K13, MICAL2, MKNK2, MLC1, MPZ, MYH10, MYO1D, NEU2, NFKBIA, NGEF, NSFL1C, NUTF2, P2RX5, PABPN1, PAXX, PCDH15, PCDHB7, PCMTD1, PDCD10, PIGX, PML, PRKN, PROX1, PTAFR, PTK2, PTP4A1, QKI, RACGAP1, RAE1, RFX2, RFX4, RIN3, RNLS, RPS16, RTN4, SESN2, SIRT2, SLC26A6, SLC9A9, SMARCA2, SOX4, SOX9, SP3, SP7, ST3GAL4, TACR1, TBC1D17, TCF7L1, TESC, TGS1, TLR2, TMED7, TNNI3, TTPA, TWF1, TWNK, TYK2, VDAC1, WASL, WDR82, WHAMM, WIPF1, WNK4, ZBTB1, ZC3HC1, ZDHHC8

Column: NIHMS1554664-supplement-Sup_DataSet_4.xlsx-GO_SCZ_AB-Unnamed_48
Genes (133): ACOXL, ACTB, ADAM10, ANK2, APP, ARF6, ARL6, ARPP19, ASAP2, BAG5, BMP6, BORA, CADM1, CAMK1, CASQ2, CD40, CDC37, CDK5R1, CMTM3, CPA4, CREB1, CSTF1, DAB2, DDX31, DIDO1, DNAJB5, DNHD1, DPP6, DPYSL5, EIF5, ELOVL3, ERBB4, ERLEC1, EXOC6, EYA1, FADD, FASN, FER, FGFR2, FOXA1, FOXN4, FRS2, FSCN3, GALNT18, GATA2, GGT5, GLB1, GNAI3, GNS, GPI, GRM1, HADHA, HCK, HPS6, HTR5A, IGFBP5, INS, INVS, IRAK3, KCNA1, KCNJ1, KCNK2, KCNS1, KIF14, KIF23, KRT15, LAMTOR1, LCMT2, LDLR, LRP2, MAEA, MAPKBP1, MAT2A, MEF2A, MGAT1, MRPL4, MTMR2, MTO1, MYL7, NFASC, NME5, NUAK1, NUP93, OR13F1, PCDHB15, PDC, PDGFB, PHKG2, PI4KB, PIGO, PIK3R2, PKD2, PPP2R5D, PRKD2, PSME2, PTPRK, RAB28, RAP1A, RBM44, RELA, RFFL, RFWD3, RORC, RPS6KB1, SDC2, SELENOS, SEPTIN7, SKI, SKIL, SLC2A4RG, SLC8A1, SLC9A1, SLC9A5, SMARCA4, SMARCD3, SNX21, SNX5, SNX8, SP3, SPTBN1, ST3GAL5, STAM2, STRA6, TAF12, TP53, USP35, USP6, VIL1, VMA22, VPS33A, VPS4A, XBP1, ZPR1

Column: NIHMS1554664-supplement-Sup_DataSet_4.xlsx-GO_SCZ_AB-Unnamed_49
Genes (132): ABHD17A, ABI2, ACOX3, ACTR1A, ADCY3, ADCY5, ADRA1A, AP1G1, APOA2, APOE, ARFGAP2, ARFGEF1, ARV1, ASAP1, ATG2A, ATP11A, B3GALNT1, BASP1, CACNG6, CAD, CALD1, CCDC88A, CCNH, CD40, CDC25B, CDK2AP1, CDK5RAP2, CHRNA4, CHSY1, CRH, CTBP1, CTSV, DHX35, DLG1, DNAH7, DNAJA4, DRC9, DSCAML1, EIF4G1, EPB41L3, EZR, FBXL2, GAA, GATA5, GGT1, GPAM, GPAT4, GRAP2, GRIA1, GSTA4, HAT1, HAX1, HELB, HES1, HP, HRAS, ID2, IRF2, IRS1, JAM3, KIF18B, LDLR, LIMK1, MAPK15, MARK3, MAS1, MET, METTL15, MICAL1, MINDY2, MIP, MPP7, MSX2, MYO10, NEDD4, NFE2L1, NLRC4, NR2E1, NR4A2, NR4A3, NTNG2, NUMA1, OPN4, P2RX7, PCDH9, PCSK6, PDGFB, PDPK1, PLCG1, PPARGC1A, PPM1G, PRKD3, PSKH1, PSMA7, PSMC5, PTPN11, RAB20, RAB3A, RASEF, RELA, RIGI, RNF111, RNF34, RPE65, RPS19, SAR1B, SCN2A, SDHAF4, SIRT2, SLC25A10, SMARCA4, SNRPF, SNX6, SPTBN1, ST8SIA1, STARD9, STIP1, TENM2, TGFB1, TGFB2, THPO, TMEM214, TNFAIP3, TRADD, TRPS1, TRPV1, TXN, UGGT1, USP22, USP8, ZFYVE19, ZNF609

Column: NIHMS1554664-supplement-Sup_DataSet_4.xlsx-GO_SCZ_AB-Unnamed_50
Genes (132): ACOX1, ACTN4, ACTR2, ACTR5, ANK3, AOX1, ARHGAP21, ARHGEF7, ATF4, BAIAP2, CAPZA1, CARD8, CCDC40, CDK5R1, CDKN1B, CHD1L, CHRNB2, CNTN2, COQ2, COQ5, CREB3L1, CXADR, DHX9, DLG5, DOCK8, DRD2, DYNC2I2, ECPAS, ELOVL4, ENKD1, EPHB6, ESR1, ESRP2, EVI5, EXT1, FZD7, GCAT, GCDH, GCNT2, GLB1, GNAO1, GNAQ, GSTM2, H3C13, HIP1R, HPN, HSP90AB1, HSPD1, HTR3A, IFT57, IQGAP2, JAK2, KAT6A, KCNC1, KCNK2, KDM5B, KIF11, KIF24, KIF3B, LAPTM4A, LARGE1, LRRFIP1, MANEA, MAP2K7, MAPK3, MAST1, MLIP, MT3, MYH9, MYO1G, MYOD1, MYOG, NAAA, NAB2, NKX6-1, NR0B2, NRIP1, NUCKS1, NUMA1, PABPC4, PANK3, PCDHB13, PDGFC, PHF24, PIAS3, PIK3CA, PIK3CD, PSMF1, PTPN23, RAB8B, RACGAP1, RASGEF1B, RBBP4, RCAN3, RFC5, RNMT, ROPN1B, RPH3A, RRP8, SCRIB, SESN2, SH3RF2, SIPA1L3, SIRT4, SKAP1, SLC24A3, SLC31A1, SLC39A10, SLC5A6, SNAPIN, SPHK1, ST3GAL2, ST6GALNAC5, SULF1, SYT5, TANC1, TBCA, TGFB1, TGFBR2, TRIAP1, TRIM56, TRMT61B, TXNL4B, UCHL3, UFD1, USP8, VAMP4, VEGFA, VRK1, WNT1, ZEB2, ZFP36L1

Column: NIHMS1554664-supplement-Sup_DataSet_4.xlsx-GO_SCZ_AB-Unnamed_51
Genes (133): AANAT, ACSL3, AGAP3, AKAP5, ALDH1A3, ARFGEF2, ARHGAP17, ARMC7, ATAD1, AURKA, AXIN1, B3GALT1, B4GALT5, B4GALT6, BCL2, BDH2, BMP2, CALY, CCT6A, CDK5RAP2, CLASRP, CLRN1, CNN3, CREB1, CRIPTO, CTDSPL2, DAAM2, DBN1, DCLK3, DDX56, DHX30, DLX5, DNAH1, DNAJB7, DNAJC2, DNAL1, DNER, DPP6, DTX1, DYNC2H1, EIF2B1, ELL3, EPHA4, ETFA, FCHO2, FGFR3, FLT1, G6PC1, GAPDHS, GBA1, GFI1, GRB2, GRIN1, GRIP1, GSK3B, GSTA3, HCN4, HIP1R, HPSE2, ITGAV, ITPK1, KCNMB4, KIF26B, KMT5A, KRCC1, LDB3, LZTS3, MAGI1, MAN1A1, MCAT, MCM9, MGST3, MKNK1, MYH9, NALF1, NCOA1, NCOR2, NFKBIZ, NOCT, NR1H2, NRP1, NSMCE2, OPN5, PBX1, PCYT1A, PDPR, PIK3R1, PKD2, PLLP, PPP1R8, PPP1R9A, PRRX1, PSMB2, PTEN, PTPRT, RAB11FIP4, RAB8A, RIGI, RNF126, RNF31, RORA, RPL18A, SACK1D, SCARB2, SCFD1, SENP5, SEPTIN2, SERPINC1, SH3PXD2A, SKI, SLA2, SLC4A10, SLC4A5, SNORC, SNX3, SRA1, STAT2, STX17, TENM2, TESK1, TGFBR1, TIAM1, TNPO2, TNRC6A, TRAF4, TRIM54, TXNL4A, UGT2A3, USP14, VPS35, VPS37B, VTI1A, WIPF3

Column: NIHMS1554664-supplement-Sup_DataSet_4.xlsx-GO_SCZ_AB-Unnamed_52
Genes (129): ABHD17A, ACTN4, ADAP1, AKAP6, ATAD1, ATXN7L3, B3GAT2, CACNG8, CAPN3, CCDC97, CHRM3, CLASP2, CREB1, CSNK2A2, CYBRD1, DESI2, DLD, DNAH17, DRD3, DUS2, DUS3L, DVL3, EGFR, EIF2B5, EIF4A3, ELOVL4, EML2, FGF8, FOXH1, GAK, GATA5, GRK4, GSDME, GSTA5, HAUS3, HES2, HIF1A, HPSE, HTR3A, IFNB1, IGHMBP2, ITK, ITPKA, JAK1, KATNB1, KCNB1, KIF18A, KXD1, LANCL2, LDLRAP1, LMAN1L, LUM, MAL, MAP2K7, MAPK8, MCEE, MCM3, MED28, MKNK2, MMP24, MOK, NBAS, NHERF1, NIBAN2, NPRL3, NR1D1, OBSL1, OGDH, OPN4, P2RX7, PARD6A, PBX1, PCSK4, PDLIM4, PIGG, PIK3R2, PLCG1, PLEKHA1, PLXNB2, PNPLA3, POTEE, PPARD, PPP3CC, PPT1, PRKCD, PTPN11, RAB31, RASGRP2, RELN, RHOB, RNF111, RO60, SACS, SALL2, SCN5A, SEC24B, SELENOS, SEM1, SF3A2, SKAP1, SLC22A6, SLC26A1, SLC39A8, SLC6A2, SMAD6, SMAD7, SNAP23, SP1, SPACA1, SPIN1, SSH1, STK4, TBC1D32, TCF4, TF, TIAM2, TMC1, TNR, TP53RK, TPX2, TRADD, UBQLN1, UGT2B28, USP3, VANGL1, WDR5, WDR73, WNT5A, ZFYVE1

Column: NIHMS1554664-supplement-Sup_DataSet_4.xlsx-GO_SCZ_AB-Unnamed_53
Genes (131): ABITRAM, ACOX2, ADCY3, AGO1, AHR, ALOX15, ARG1, ARRB1, AS3MT, B4GALNT1, BANP, BCCIP, BMP4, BMPR1B, CAD, CALR, CAMKK2, CAMKV, CCDC40, CD36, CRH, CRY2, CSF3, CSK, CSNK1D, CWC27, DCHS2, DNAI1, DNAJB6, DNMT3B, DYNLRB1, ECHDC1, ENSA, EP300, EPHB3, EPO, FBH1, FOXF1, GAL3ST3, GBF1, GEMIN7, GLI3, GLRA1, GMNN, GNAI2, GPLD1, HAPLN4, HOXA1, HSP90B1, HTR1E, ID4, IGSF21, IKBKB, IMPDH1, INPP5K, INSIG1, IRS2, ISG20, ITGB1, KDM3A, KDSR, KERA, KIF15, KIF20B, KIF2B, KIF4B, KLHL2, KRT5, KTN1, LDB1, LZIC, MAN2A1, MBP, MKKS, MRTFA, MVB12A, MYO18A, NFATC1, NODAL, NOS1, NOVA2, NTRK2, OR2A4, P2RX7, PHF24, PIK3C2B, PIK3R1, PINK1, PLD2, PPOX, PROCR, PSMD7, PSMG2, PTCH2, PTK6, RAB3B, RAB3GAP2, RAB6B, RARG, SEC22C, SEL1L, SEPTIN12, SFRP1, SIRT1, SKI, SLC26A6, SLC26A7, SLC35B3, SLC39A5, SPACA4, SPNS2, SPTB, STK17B, SUV39H2, TBC1D5, TCF3, TGFBR2, TIMP3, TMED3, TOP2B, TUBG1, TYW2, USP15, USP45, WBP2, WWC2, YWHAB, ZAP70, ZBTB14, ZFP36, ZFYVE26

Column: NIHMS1554664-supplement-Sup_DataSet_4.xlsx-GO_SCZ_AB-Unnamed_54
Genes (123): ACAD8, ADAM10, AMER2, AP1M1, AP2A2, APC2, ARHGAP32, ARPC1B, ATL2, BCL6, BMAL1, BRDT, CACNA1A, CACNA1H, CALM1, CALM2, CAPRIN2, CBLC, CBX1, CCNT2, CD40, CDC20, CEP131, CHD5, CIART, COA1, COQ3, CRAT, DACT2, DHX34, DIAPH1, DNAJB8, DRD5, ELOVL3, FASN, FGF10, FGF3, FGF6, FUS, GATAD2A, GBA1, GLI3, GNPNAT1, GPM6A, GRIA1, GRIN2C, H3-3B, HID1, HMOX1, HNRNPUL1, HOOK2, HSPG2, ID2, IFT46, IGSF9, IKBKB, IL11, INSM1, IREB2, JAK2, KATNB1, KIF27, KIF2C, KIF3A, KLC1, KLF10, LEF1, LMTK2, LPXN, MACF1, MMP24, MPP2, MYD88, MYLK2, MYO5A, MYOT, NSUN6, NTRK2, OLA1, OLFM2, OPN5, PANK2, PCDHB11, PIGC, PIN1, PLCH2, PLCL2, PPP1CC, PPP1R12B, PPP3CA, PRKAG2, PSKH1, PSMA1, PTAR1, PXDNL, RAN, RANBP2, RANBP3L, RARG, RPAP2, RPGRIP1L, RYR1, SAV1, SCYL1, SEC61B, SLC26A2, SNRPG, SRF, ST8SIA4, STAMBP, STAT6, STAU1, SUCLG2, TBC1D17, TGFB3, TOP1, TPH1, TRIB2, USP31, VPS33B, WASL, ZMAT3, ZNF536

Column: NIHMS1554664-supplement-Sup_DataSet_4.xlsx-GO_SCZ_AB-Unnamed_55
Genes (123): ACOXL, AGFG2, ARHGEF2, ATP6V0D1, AVP, AZIN2, BMAL1, BRAF, CAMK1, CAMK2D, CAMKK2, CAV2, CBX4, CCP110, CCT8, CEP295, CHRNA5, CITED2, COMT, CREM, CTSK, DAG1, DHX9, DLG4, DLGAP5, DNAH10, DNAH8, DRD2, DUS1L, DYNC1LI1, EPHA10, ERBB2, ERRFI1, EXOC5, FBXL2, FGFR1OP2, FUCA1, GALNT5, GCK, GNAQ, GNGT1, GORASP1, GRIN2D, GRK4, GSK3B, GSTK1, HCK, HPS1, HRAS, HRH1, IFT172, KIF21A, LHX3, LIN7B, LNX1, MACF1, MAPT, MGAT2, MSX2, MTMR2, MUL1, NF2, NFATC1, NHERF1, ORC2, ORMDL2, PAICS, PCDH17, PCDHGA1, PHKG1, PIERCE1, PIK3R4, PLK3, PPARG, PPCS, PPP1R1A, PTPN2, RAB11B, RASIP1, RCOR1, RCOR2, RGS16, SCARB1, SCCPDH, SEC16B, SH3RF1, SHANK1, SIGMAR1, SIRT1, SLC29A1, SLC39A3, SLC39A5, SMARCB1, SMARCE1, SMC6, SNRNP200, SNX14, SNX20, SOX17, SPCS3, SPTLC2, SRC, STAT3, STK4, SUFU, SUGP1, TBC1D14, TBC1D2, TCTN3, TLR4, TNP1, TOP1, TP53BP2, TP73, TRPM4, TRPV4, TYMS, UNC119, USP22, UTRN, WFIKKN1, WHAMM, WIPF3

Column: NIHMS1554664-supplement-Sup_DataSet_4.xlsx-GO_SCZ_AB-Unnamed_56
Genes (124): ABCG5, ACTG1, ACVRL1, ADAM15, ADRM1, AK1, AMER2, AOAH, ARPC3, ATG4C, BAG4, BCL2, BLOC1S4, BRD4, CALD1, CDK5, CHRNB1, CNIH4, COL1A2, CREBL2, CRIPT, DDX56, DGKH, DHCR7, DLL1, DNAJB1, DNM2, DOCK7, DVL1, EML2, ENAH, ENPP7, FCGR1A, FGF22, FICD, FLNC, FLT1, GABRP, GC, GHRL, GLI2, GNA13, GORAB, GRIK3, GSTO1, HDGFL3, HIPK1, HMGCR, HYAL3, ITGB1, ITGB8, JAK2, KATNB1, KCNJ10, KCNN3, KLHL2, KMT5A, LTC4S, MAPK1, MBD2, MKKS, MMS19, MOGS, MT3, MYO1C, NAA35, NEK8, NOP53, NSF, NSG2, NUP88, OPN1SW, ORC4, PAK5, PCDHA9, PIK3AP1, PIK3R2, PITPNM2, PLA2G15, PLK4, PPARG, PTP4A1, PTPN11, PTPRB, RALB, RAP2B, RASA1, RBM28, RBPJ, RPL28, SCRIB, SEC13, SFTPD, SIPA1L3, SIRT1, SLC26A3, SLC47A1, SLC9C2, SNX19, SPACA1, SPPL3, SREBF2, STIMATE-MUSTN1, STX1B, STXBP6, SVIL, SYT11, TBC1D13, TGFBR1, TLR9, TNFSF11, TPST2, TTK, TUBGCP6, UBE2D1, UBQLN1, UGGT1, ULK2, VAPB, VAV3, VPS36, WDR12, XDH, ZMAT2

Column: NIHMS1554664-supplement-Sup_DataSet_4.xlsx-GO_SCZ_AB-Unnamed_57
Genes (120): A3GALT2, ACAD9, ACOT13, ACOT7, ACOX1, ACSBG2, ACVR2B, ADAM12, AMN, AMY1C, APH1B, ARPP19, ARTN, AURKA, B4GALNT3, BABAM1, BAG1, BBS5, BRIP1, CAMSAP1, CANT1, CCAR2, CHFR, CHUK, CLDN5, CLOCK, CLU, CNIH3, CSRP3, CXADR, DACT1, DNLZ, DOCK2, DYNLRB1, EFNA5, EIF2B3, FMN1, FOXO1, FSCN3, GALK1, GALNT3, GATA3, GPS2, GRIP1, GRM2, GSTM2, HBEGF, HMOX1, HNF1A, HSP90AA1, IFT81, JPH3, KAT8, KCNA10, KCNH3, KCNMB1, KIF2B, KIF7, LRRC51, LSM5, LUC7L2, MACF1, MAP3K4, MAP3K7, MAPK3, MINDY2, MITF, MMP24, MPRIP, MTF2, MUC1, MYO1G, MYOZ2, NCK1, NRG1, PALM, PCDHA8, PCDHB8, PCSK6, PDXP, PEX19, PITPNM3, PKP4, PLBD2, PLD1, PRUNE1, PSME3, PTK2B, RAB11B, RASGRP1, RBP4, RELCH, RIT1, RPA2, RPL19, SCRIB, SEC24D, SETD1A, SGPP1, SIN3A, SIPA1L3, SLC37A4, SLC6A4, SLC9B1, SMAD3, SMARCB1, SMO, SNAP29, SRI, STK38, STOX1, SYT9, TBX2, TFR2, TRADD, TRPV4, UBE2B, WASF1, WDFY3, YWHAE

Column: NIHMS1554664-supplement-Sup_DataSet_4.xlsx-GO_SCZ_AB-Unnamed_58
Genes (119): ACTB, ADAP1, AIPL1, APBB3, ARHGAP21, ARPC3, ATP7B, ATP9B, BLOC1S2, BMP2K, BTRC, CD36, CDH23, CHD3, CHRNB2, CLIP1, CLK4, CLN3, CNTN2, COL3A1, CPNE3, DAB2IP, DHODH, DOCK1, DOCK8, DUSP16, DYNLL2, EEF2K, EFNA2, EIF2B4, EIF4A3, ELAVL2, ENO3, EPC2, EPHB1, EPHB4, EZR, FBXW11, GAL3ST1, GALNT6, GATA4, GCNT3, GEMIN6, GNGT1, GRIK2, GRPEL2, GSTA1, HIRA, IHH, ITPKA, ITPKB, ITPR1, KIT, KLC1, LDLRAP1, LGALS12, LLGL2, MINDY1, MUSTN1, MYO5C, NOS3, NRGN, OTOG, P2RX6, PCDHA7, PCDHB10, PDIA6, PIF1, PITPNA, PLG, PLK1, POFUT3, PRXL2C, PTBP2, PTGR3, PTPRC, PYCARD, RAB11FIP5, RAB12, RAB7A, SAG, SAR1B, SCD, SCN2A, SENP2, SETD2, SH2B2, SHANK3, SLC39A1, SLC4A2, SLITRK6, SMURF2, SNCA, SPACA7, SPHK1, SPRED1, SRGN, ST3GAL5, STIL, SULT4A1, TAB1, TACC1, TBC1D10A, TEC, TFPT, TGFBR1, TGM5, TMOD2, TOB1, TPX2, TRPC4, TTK, TTLL5, UBQLN1, USP6, USP7, VEGFA, WASHC2C, ZRANB3

Column: NIHMS1554664-supplement-Sup_DataSet_4.xlsx-GO_SCZ_AB-Unnamed_59
Genes (116): A4GALT, ABHD17C, ACAN, ACSS2, ADORA1, AGFG2, AKR1C1, ALDOC, ALKBH4, ANKLE2, ANKRD2, ANKRD54, AP2A1, ARK2C, ASCL1, ATP8B2, AVPR1A, AXIN2, BACH2, BAG5, BIN1, BLM, BMAL1, C2CD5, CD63, CDK2, CHRNA10, CHRNA7, CIT, CNTFR, COMMD1, CSK, DERL2, DHX38, DHX40, DPYSL2, DPYSL3, DYNC2I1, DYNLL2, ECPAS, EIF2AK1, ENG, ENKUR, EP300, FGF8, FKBP1A, GCNT3, GIT1, GOLGB1, GPR137B, GSK3B, GSTA2, IK, ITK, KANK1, KCNN3, KDM1B, KHK, KIF5A, LCTL, LRRC52, LSM11, MAP1A, MYH15, MYH4, MYO1G, MYOD1, NAT8, NCK1, NETO1, NF1, NR5A1, NUMB, OPN1SW, PAX2, PCDHA5, PCDHB14, PDZD7, PGAP1, PGPEP1, PHIP, PICALM, PICK1, PLA2G3, PLAT, PLK2, PLXNB1, POU3F2, PPP1R1B, PPP1R9A, PRKAR1A, PRKCB, PROX1, RAP1A, RFTN2, RPL34, RREB1, SDR16C5, SHMT2, SLC2A5, SLIRP, SMAD3, SORCS3, SOX10, STX4, TECR, TGFBR2, TLN1, TMOD2, TRAK2, TRAPPC9, TTC21B, TTK, TUBG1, USP42, ZDHHC2
